Paper: PMC7141005 (part 2 of 3)
Source: Rummagene, which extracts columns of genes from supplementary tables. Genes are given as human symbols even where the study used another organism, and not in the table's order.

Column: ADVS-7-1902880-s002.xls-All_marker_genes-Unnamed_80
Caption: Supplemental Table 1  Click here for additional data file
Genes (13): APOC3, AQP8, USP47, ASTE1, CD300C, TMEM185B, CXCR3, LIM2, HNRNPL, CGRRF1, YARS1, FNBP4, F13A1

Column: ADVS-7-1902880-s002.xls-All_marker_genes-Unnamed_81
Caption: Supplemental Table 1  Click here for additional data file
Genes (13): THAP1, CXCR6, FBXL4, ATR, TMUB2, ARFGEF2, PRKAR1A, CHST5, GIN1, LTA, KRT2, CD4, AQP8

Column: ADVS-7-1902880-s002.xls-All_marker_genes-Unnamed_82
Caption: Supplemental Table 1  Click here for additional data file
Genes (13): DAXX, ARHGEF11, IL2RB, MAP3K7, FCER2, ARG1, MRTFA, CD48, PRL, CNIH4, GPSM3, B4GALT3, TOX4

Column: ADVS-7-1902880-s002.xls-All_marker_genes-Unnamed_83
Caption: Supplemental Table 1  Click here for additional data file
Genes (13): TTLL4, DBF4, PSD, MAPK1, CD93, ARL8B, ARPP21, RBM25, HMGN3, CRTAM, BAG3, GRAP2, FKBP2

Column: ADVS-7-1902880-s002.xls-All_marker_genes-Unnamed_84
Caption: Supplemental Table 1  Click here for additional data file
Genes (13): UBE2D1, MED1, BCAS2, FLT3, CRY2, ARSB, CDC40, DBR1, RASA2, GRK6, MTHFD2, ART1, RSRC2

Column: ADVS-7-1902880-s002.xls-All_marker_genes-Unnamed_85
Caption: Supplemental Table 1  Click here for additional data file
Genes (13): RBL2, BIN2, DCLRE1A, CDK9, FUT7, MGAT2, GZMM, ATOX1, ART4, CSNK1D, UBN1, PRDX5, ZXDC

Column: ADVS-7-1902880-s002.xls-All_marker_genes-Unnamed_86
Caption: Supplemental Table 1  Click here for additional data file
Genes (12): ATP2A2, MLH1, MS4A6A, ASPM, CEACAM4, GRIN1, ESS2, HAUS3, CTLA4, USP15, BIN3, RPL37A

Column: ADVS-7-1902880-s002.xls-All_marker_genes-Unnamed_87
Caption: Supplemental Table 1  Click here for additional data file
Genes (13): NEK1, CTSW, RIOX1, DLGAP5, GRSF1, ATP2C1, BMPR1A, HDHD5, SFPQ, PTGER4, ICOS, ATF7IP, ZDHHC18

Column: ADVS-7-1902880-s002.xls-All_marker_genes-Unnamed_88
Caption: Supplemental Table 1  Click here for additional data file
Genes (12): ATP6AP2, GUCA1A, SSTR3, NFE2L2, FPR1, ARID5B, CEPT1, IDUA, DR1, ATP1B4, CXCR3, BRPF1

Column: ADVS-7-1902880-s002.xls-All_marker_genes-Unnamed_89
Caption: Supplemental Table 1  Click here for additional data file
Genes (12): ZNF154, AZU1, HCRTR2, DRG2, TOE1, IL16, BST1, CYP20A1, CFP, BTN2A1, ATP6V0A1, NKG7

Column: ADVS-7-1902880-s002.xls-All_marker_genes-Unnamed_90
Caption: Supplemental Table 1  Click here for additional data file
Genes (12): ECT2, PRP4K, CLEC1A, TUBGCP5, ATP6V0C, RIOX1, BAIAP3, MME, DAB1, INPP4A, H2BC3, NMUR1

Column: ADVS-7-1902880-s002.xls-All_marker_genes-Unnamed_91
Caption: Supplemental Table 1  Click here for additional data file
Genes (12): OSBPL7, FAF1, HK3, INSL3, MED17, SNX19, ATP6V0D1, CLEC3B, C19orf53, TNFRSF10C, BCL2L10, DCTN6

Column: ADVS-7-1902880-s002.xls-All_marker_genes-Unnamed_92
Caption: Supplemental Table 1  Click here for additional data file
Genes (12): ATP6V1A, CD93, CLEC4A, APBB1, BCL2L11, HLA-DQA1, PJA2, DDX24, IPCEF1, FAM120A, HNRNPA0, C1orf35

Column: ADVS-7-1902880-s002.xls-All_marker_genes-Unnamed_93
Caption: Supplemental Table 1  Click here for additional data file
Genes (12): ATP6V1C1, BMP10, FNBP4, CFAP410, CIAO2B, CLEC4E, JAK3, HPD, ESS2, PPP2CA, CRISPLD2, TTN

Column: ADVS-7-1902880-s002.xls-All_marker_genes-Unnamed_94
Caption: Supplemental Table 1  Click here for additional data file
Genes (12): CLEC5A, KDM3A, C2orf42, ATP6V1D, HPS5, LSM14A, DHX16, CUBN, BMP3, DYSF, PRDM2, FASLG

Column: ADVS-7-1902880-s002.xls-All_marker_genes-Unnamed_95
Caption: Supplemental Table 1  Click here for additional data file
Genes (10): KLHL3, INTS15, HS3ST2, CLIP1, ATP6V1E1, BMP8B, SNPH, PRDX6, FZR1, DIDO1

Column: ADVS-7-1902880-s002.xls-All_marker_genes-Unnamed_96
Caption: Supplemental Table 1  Click here for additional data file
Genes (12): SPEG, KRI1, PRF1, BMX, CERT1, DLEC1, FPR2, IDH3A, G3BP2, C8G, ZBTB11, ATP6V1F

Column: ADVS-7-1902880-s002.xls-All_marker_genes-Unnamed_97
Caption: Supplemental Table 1  Click here for additional data file
Genes (12): SHANK1, GLE1, BTBD7, MSL3, KRT2, IL12B, ATP6V1H, CABIN1, G0S2, DNAI2, COMMD9, PRKAG1

Column: ADVS-7-1902880-s002.xls-All_marker_genes-Unnamed_98
Caption: Supplemental Table 1  Click here for additional data file
Genes (11): LAIR2, DNAJB1, ARMH3, COQ2, BAG3, ZNF639, PTPN4, GLMN, IL3RA, CACNB1, RAPGEF6

Column: ADVS-7-1902880-s002.xls-All_marker_genes-Unnamed_99
Caption: Supplemental Table 1  Click here for additional data file
Genes (12): SPRING1, GLO1, LEPROTL1, CALM1, RAB14, CSF1R, BAIAP2, USP47, NOL9, IRF4, HPSE, DNMT1

Column: ADVS-7-1902880-s002.xls-All_marker_genes-Unnamed_100
Caption: Supplemental Table 1  Click here for additional data file
Genes (11): ZC3HAV1, RBM25, GMEB1, ANKRD55, MAK, KCNK10, TEDC2, DUSP11, CSF3R, CAPN10, BCAP31

Column: ADVS-7-1902880-s002.xls-All_marker_genes-Unnamed_101
Caption: Supplemental Table 1  Click here for additional data file
Genes (12): GMIP, CAPN2, TSLIG2, BCKDK, MRTFA, RBM39, CXCR2, DYNLT1, KCNK13, OBSCN, CSNK1A1, GJC2

Column: ADVS-7-1902880-s002.xls-All_marker_genes-Unnamed_102
Caption: Supplemental Table 1  Click here for additional data file
Genes (12): BLVRA, EDC4, CTBP2, KCNN1, GPI, C4BPA, CAPZB, KCNJ15, CHMP7, MLH3, RSRC2, IRF3

Column: ADVS-7-1902880-s002.xls-All_marker_genes-Unnamed_103
Caption: Supplemental Table 1  Click here for additional data file
Genes (11): BTBD1, GPKOW, EIF2B5, SACM1L, MLXIP, CASP8, TBCC, C5orf15, CUL5, TECPR2, PPWD1

Column: ADVS-7-1902880-s002.xls-All_marker_genes-Unnamed_104
Caption: Supplemental Table 1  Click here for additional data file
Genes (12): SDAD1, MTRF1, CA14, ERN1, ARMH3, LRRC36, CX3CR1, YJU2B, GPR15, MGAM, KRIT1, SBF1

Column: ADVS-7-1902880-s002.xls-All_marker_genes-Unnamed_105
Caption: Supplemental Table 1  Click here for additional data file
Genes (12): SF3B4, FERRY3, FTO, PDE4B, NCK2, CXCR2, CCDC85C, CCNT2, MAP3K13, CACNA1F, GPR171, ESR2

Column: ADVS-7-1902880-s002.xls-All_marker_genes-Unnamed_106
Caption: Supplemental Table 1  Click here for additional data file
Genes (12): SLC22A4, NDFIP1, CD160, CCL4, EXOC1, GPR68, SPRING1, TNFSF8, CACNA1G, SON, TASL, MAP3K6

Column: ADVS-7-1902880-s002.xls-All_marker_genes-Unnamed_107
Caption: Supplemental Table 1  Click here for additional data file
Genes (12): MAPKAPK2, COPZ1, GRAP2, STAG2, CCR8, NOL9, VPS35L, FAM193B, CYSLTR2, CCNT1, SLC25A37, CALY

Column: ADVS-7-1902880-s002.xls-All_marker_genes-Unnamed_108
Caption: Supplemental Table 1  Click here for additional data file
Genes (11): C7orf25, STX8, CAPN3, CCR2, FASTK, NUDCD3, MCF2, DCTN4, GYG1, DDX5, MKRN2

Column: ADVS-7-1902880-s002.xls-All_marker_genes-Unnamed_109
Caption: Supplemental Table 1  Click here for additional data file
Genes (11): NUDT9, CALR, DSC1, GZMK, MPHOSPH6, DDX21, UBE2Q1, CCR4, CASQ2, FBXL8, SUPV3L1

Column: ADVS-7-1902880-s002.xls-All_marker_genes-Unnamed_110
Caption: Supplemental Table 1  Click here for additional data file
Genes (11): NUMA1, MS4A4A, INTS15, EZH1, DDX3X, CCR5, FXYD7, CANX, TBCC, H2AX, CCDC81

Column: ADVS-7-1902880-s002.xls-All_marker_genes-Unnamed_111
Caption: Supplemental Table 1  Click here for additional data file
Genes (11): CCR6, FCN1, CCKAR, GGA3, MS4A6A, HAT1, NUP50, EML3, THAP1, CARD14, DENND1A

Column: ADVS-7-1902880-s002.xls-All_marker_genes-Unnamed_112
Caption: Supplemental Table 1  Click here for additional data file
Genes (11): CCDC47, HIC1, MYBPC1, CCR8, DNAJB1, PRMT2, CCL17, DHX57, PARP11, TNFSF11, GIMAP6

Column: ADVS-7-1902880-s002.xls-All_marker_genes-Unnamed_113
Caption: Supplemental Table 1  Click here for additional data file
Genes (11): DHX8, TSPYL1, HIVEP3, CCDC85C, NAGPA, PIP4K2B, NOP53, PABPC3, KLRB1, CD28, CCR6

Column: ADVS-7-1902880-s002.xls-All_marker_genes-Unnamed_114
Caption: Supplemental Table 1  Click here for additional data file
Genes (11): GNLY, TSTD2, DLG4, PLCG1, PPM1B, PTPN4, CD300A, CCDC88A, CCR8, HJURP, NECAP2

Column: ADVS-7-1902880-s002.xls-All_marker_genes-Unnamed_115
Caption: Supplemental Table 1  Click here for additional data file
Genes (11): CCR9, NXPH3, RBL2, CD3D, UBE2Q1, HMGN4, CCL1, RWDD3, GOLGB1, DNAH17, PLXDC1

Column: ADVS-7-1902880-s002.xls-All_marker_genes-Unnamed_116
Caption: Supplemental Table 1  Click here for additional data file
Genes (11): RXRG, CD3E, CD180, CCL18, POLR3E, GP5, IPCEF1, DNAJC13, HMOX2, WBP11, P2RY14

Column: ADVS-7-1902880-s002.xls-All_marker_genes-Unnamed_117
Caption: Supplemental Table 1  Click here for additional data file
Genes (11): TPT1, CD3G, TOMM7, WDR45, HNRNPF, CD1A, DOK2, PRRG2, GPR15, CCL19, POP5

Column: ADVS-7-1902880-s002.xls-All_marker_genes-Unnamed_118
Caption: Supplemental Table 1  Click here for additional data file
Genes (11): PRMT3, CCL22, NR2C1, GPR25, PTGES2, RETREG3, CD4, CD1C, HNRNPUL1, DOK3, YAF2

Column: ADVS-7-1902880-s002.xls-All_marker_genes-Unnamed_119
Caption: Supplemental Table 1  Click here for additional data file
Genes (11): CCL24, CDC14A, DPEP2, RAB8A, WASHC3, ZBTB1, GZMA, IFT25, CD22, CD40LG, RAB3GAP1

Column: ADVS-7-1902880-s002.xls-All_marker_genes-Unnamed_120
Caption: Supplemental Table 1  Click here for additional data file
Genes (11): POLR1G, EIF1B, ZBTB39, FUBP1, RAPGEF6, RNF2, GZMH, CCL7, FLT3LG, IFNG, CD48

Column: ADVS-7-1902880-s002.xls-All_marker_genes-Unnamed_121
Caption: Supplemental Table 1  Click here for additional data file
Genes (11): CD5, GZMK, TUT4, RPL3L, UBA3, CDC40, RBL2, EIF4E2, IL12RB1, CCL8, ABT1

Column: ADVS-7-1902880-s002.xls-All_marker_genes-Unnamed_122
Caption: Supplemental Table 1  Click here for additional data file
Genes (11): SGSM2, HAO2, CCR1, ELL, TLE5, ZMYND11, IL13, RRP1B, CDK13, RBMS1, CD52

Column: ADVS-7-1902880-s002.xls-All_marker_genes-Unnamed_123
Caption: Supplemental Table 1  Click here for additional data file
Genes (11): HMGN4, CEACAM21, ARHGAP8, RUNX2, ETF1, ZNF264, HAUS3, CD164, REV1, IL18RAP, CD6

Column: ADVS-7-1902880-s002.xls-All_marker_genes-Unnamed_124
Caption: Supplemental Table 1  Click here for additional data file
Genes (10): ZNF426, RNF216, ETV3, SAMSN1, HELZ, CENPA, DIDO1, IL26, CD48, CD7

Column: ADVS-7-1902880-s002.xls-All_marker_genes-Unnamed_125
Caption: Supplemental Table 1  Click here for additional data file
Genes (11): CD8A, DUSP4, H4C6, IL2RA, RNPEPL1, CA5B, TMEM259, CD52, SCT, EWSR1, CEP55

Column: ADVS-7-1902880-s002.xls-All_marker_genes-Unnamed_126
Caption: Supplemental Table 1  Click here for additional data file
Genes (11): CD63, MORC2, HMGN4, SLAMF1, F13A1, CEPT1, RPA3, FOXJ1, IL2RB, HAUS3, CD96

Column: ADVS-7-1902880-s002.xls-All_marker_genes-Unnamed_127
Caption: Supplemental Table 1  Click here for additional data file
Genes (11): MPPED1, CD81, HNRNPUL1, CER1, FAM32A, IL4, CAMLG, SLC12A3, SACM1L, CDC14A, RPAP2

Column: ADVS-7-1902880-s002.xls-All_marker_genes-Unnamed_128
Caption: Supplemental Table 1  Click here for additional data file
Genes (11): FBXL5, IL5, CDC37, RPL38, CDKN2AIP, CD84, SLC30A4, HUWE1, CETP, PLA2G6, USP33

Column: ADVS-7-1902880-s002.xls-All_marker_genes-Unnamed_129
Caption: Supplemental Table 1  Click here for additional data file
Genes (11): FBXO11, INPP4A, CHAD, SLCO5A1, CD9, RPRD2, ICOS, CDC73, RRAD, GADD45A, MTO1

Column: ADVS-7-1902880-s002.xls-All_marker_genes-Unnamed_130
Caption: Supplemental Table 1  Click here for additional data file
Genes (10): SLITRK3, RXRB, FCAR, CEP250, CDS2, CHP2, ZBTB11, ITGAL, IDUA, KLF9

Column: ADVS-7-1902880-s002.xls-All_marker_genes-Unnamed_131
Caption: Supplemental Table 1  Click here for additional data file
Genes (11): CHRM2, FCER1A, CHD8, LEPROTL1, MADD, IKZF1, SIT1, SELPLG, SNX11, HDHD5, ITGB7

Column: ADVS-7-1902880-s002.xls-All_marker_genes-Unnamed_132
Caption: Supplemental Table 1  Click here for additional data file
Genes (10): PNMA3, IL2RA, LIME1, CHRNA2, SPCS1, CIAO1, KIF11, FCER1G, CEPT1, SETD5

Column: ADVS-7-1902880-s002.xls-All_marker_genes-Unnamed_133
Caption: Supplemental Table 1  Click here for additional data file
Genes (11): CLIP1, UBQLN2, SH2B1, MUC3B, CHST5, CETN2, KAT6A, FCN1, KIF14, SPIB, IL2RB

Column: ADVS-7-1902880-s002.xls-All_marker_genes-Unnamed_134
Caption: Supplemental Table 1  Click here for additional data file
Genes (11): CHD9, KIF22, TRAPPC9, INPP4A, SPINT2, SIRPG, CLCA4, CNNM2, PF4, CRLF3, FGL2

Column: ADVS-7-1902880-s002.xls-All_marker_genes-Unnamed_135
Caption: Supplemental Table 1  Click here for additional data file
Genes (11): PRR5, KIF2A, KIR3DL1, CIAO1, INPP5E, UBASH3A, FGR, SIT1, CLCN1, STAB1, CNOT1

Column: ADVS-7-1902880-s002.xls-All_marker_genes-Unnamed_136
Caption: Supplemental Table 1  Click here for additional data file
Genes (11): RBM3, FKBP15, INTS5, SUZ12, KIF2C, COL5A3, CLDN14, SLTM, CIRSR, KIR2DS1, TUG1

Column: ADVS-7-1902880-s002.xls-All_marker_genes-Unnamed_137
Caption: Supplemental Table 1  Click here for additional data file
Genes (11): TACR1, FNDC3A, KIR3DL3, CLDN17, KLHL7, CLCN7, PRPF38B, ISCA1, SORCS3, SRSF7, COLQ

Column: ADVS-7-1902880-s002.xls-All_marker_genes-Unnamed_138
Caption: Supplemental Table 1  Click here for additional data file
Genes (11): S1PR5, ITGB1BP1, ASXL2, SLC16A7, FOLR3, TACSTD2, COPB1, LAIR2, CLEC1A, STAP1, CLEC4E

Column: ADVS-7-1902880-s002.xls-All_marker_genes-Unnamed_139
Caption: Supplemental Table 1  Click here for additional data file
Genes (10): ITIH4, COPS6, CNGB3, GIMAP4, SUPV3L1, THUMPD1, TBC1D13, CLPB, LIM2, FPR2

Column: ADVS-7-1902880-s002.xls-All_marker_genes-Unnamed_140
Caption: Supplemental Table 1  Click here for additional data file
Genes (11): CORO7, TMC6, THUMPD1, LTA, CNKSR1, TATDN2, GABARAP, KIR2DS2, TDRD7, CLTC, JOSD1

Column: ADVS-7-1902880-s002.xls-All_marker_genes-Unnamed_141
Caption: Supplemental Table 1  Click here for additional data file
Genes (11): CREBZF, KALRN, CMKLR1, TSC22D3, ZC3HAV1, KIR2DS5, TFEC, CNR1, GALNT3, MELK, TBC1D5

Column: ADVS-7-1902880-s002.xls-All_marker_genes-Unnamed_142
Caption: Supplemental Table 1  Click here for additional data file
Genes (11): CNIH4, GGA1, CNR2, CROCC, KBTBD2, TEX264, PMEPA1, VAMP2, ALG13, TLR7, SLC61A1

Column: ADVS-7-1902880-s002.xls-All_marker_genes-Unnamed_143
Caption: Supplemental Table 1  Click here for additional data file
Genes (11): CERT1, TMEM131, CBLL1, TNFSF8, GIT2, ZEB1, CRTAM, CNTFR, KBTBD4, XCL2, MKI67

Column: ADVS-7-1902880-s002.xls-All_marker_genes-Unnamed_144
Caption: Supplemental Table 1  Click here for additional data file
Genes (11): MMP25, KIF2A, BCL2, TRIM46, CSNK1G2, COMMD8, COLEC10, GNA13, TNK1, ZFP36L2, TMSB10

Column: ADVS-7-1902880-s002.xls-All_marker_genes-Unnamed_145
Caption: Supplemental Table 1  Click here for additional data file
Genes (11): ZNF22, GNMT, COMMD9, CSTF2T, MNAT1, KLRD1, COQ3, FBXO11, FUT5, TNFRSF4, TSPAN32

Column: ADVS-7-1902880-s002.xls-All_marker_genes-Unnamed_146
Caption: Supplemental Table 1  Click here for additional data file
Genes (11): MRPS15, GPR162, ZNF611, TUG1, COX6A2, CTBP1, KLRG1, TRAF1, COQ2, SPN, ZNF609

Column: ADVS-7-1902880-s002.xls-All_marker_genes-Unnamed_147
Caption: Supplemental Table 1  Click here for additional data file
Genes (11): ZNF205, ZNF91, GPR183, CORO7, CPA2, CTDSP1, KRT1, TSPAN13, MSH3, UBASH3A, NFATC2IP

Column: ADVS-7-1902880-s002.xls-All_marker_genes-Unnamed_148
Caption: Supplemental Table 1  Click here for additional data file
Genes (10): MTDH, TMEM123, CPB1, ADARB1, COX15, USP16, GRPEL1, TXN, LAG3, CTR9

Column: ADVS-7-1902880-s002.xls-All_marker_genes-Unnamed_149
Caption: Supplemental Table 1  Click here for additional data file
Genes (9): UTP20, NCAPD3, MACROH2A1, LEPROTL1, CR1, CTSW, UBE2Z, ZFC3H1, COX5A

Column: ADVS-7-1902880-s002.xls-All_marker_genes-Unnamed_150
Caption: Supplemental Table 1  Click here for additional data file
Genes (9): VPS52, COX5B, CXCR3, GIMAP6, LTA, ZNF221, HADHA, CRB1, NCDN

Column: ADVS-7-1902880-s002.xls-All_marker_genes-Unnamed_151
Caption: Supplemental Table 1  Click here for additional data file
Genes (10): COX7B, CRH, CXCR6, WDR6, ALDH1B1, NCR3, MAN2C1, CCR2, HCK, CCL1

Column: ADVS-7-1902880-s002.xls-All_marker_genes-Unnamed_152
Caption: Supplemental Table 1  Click here for additional data file
Genes (10): WDR82, ABCD2, HIC1, CYTH4, NEK2, EBI3, ATL2, COX8A, MCF2L2, CSHL1

Column: ADVS-7-1902880-s002.xls-All_marker_genes-Unnamed_153
Caption: Supplemental Table 1  Click here for additional data file
Genes (10): DAXX, CD3D, MED6, ZAP70, CDC5L, CSN1S1, LAMP3, NFKBIB, HIF1A, CPNE6

Column: ADVS-7-1902880-s002.xls-All_marker_genes-Unnamed_154
Caption: Supplemental Table 1  Click here for additional data file
Genes (10): OAS3, CSNK1G3, HIPK1, CD7, ZNF263, NMT1, MMP11, DCTN6, FGF18, CRYBB1

Column: ADVS-7-1902880-s002.xls-All_marker_genes-Unnamed_155
Caption: Supplemental Table 1  Click here for additional data file
Genes (10): NUSAP1, CSF1, IDO1, MSL3, FZR1, DDX18, CD27, HNRNPU, ZNF264, CSRP3

Column: ADVS-7-1902880-s002.xls-All_marker_genes-Unnamed_156
Caption: Supplemental Table 1  Click here for additional data file
Genes (9): CTSG, PBK, HRH2, DDX56, ARHGEF1, HSD11B1, ZNF394, MTO1, CXCL9

Column: ADVS-7-1902880-s002.xls-All_marker_genes-Unnamed_157
Caption: Supplemental Table 1  Click here for additional data file
Genes (10): CUBN, NPR1, MYO16, ZNF609, CYBA, LDB3, PDE4A, HSPA6, TOMM20, DEFB126

Column: ADVS-7-1902880-s002.xls-All_marker_genes-Unnamed_158
Caption: Supplemental Table 1  Click here for additional data file
Genes (9): PPFIBP2, PDE6D, ESS2, CD96, CYC1, CXCL13, NAP1L4, ZNF76, HUS1

Column: ADVS-7-1902880-s002.xls-All_marker_genes-Unnamed_159
Caption: Supplemental Table 1  Click here for additional data file
Genes (9): CARD9, DHX8, NCDN, ZNF335, PEX2, DIPK2B, ZNF780B, IL10RA, CYFIP1

Column: ADVS-7-1902880-s002.xls-All_marker_genes-Unnamed_160
Caption: Supplemental Table 1  Click here for additional data file
Genes (9): IL17RA, MAPRE3, CYP19A1, CYLC2, DIAPH1, CH25H, PFN1, NCK2, ZNHIT6

Column: ADVS-7-1902880-s002.xls-All_marker_genes-Unnamed_161
Caption: Supplemental Table 1  Click here for additional data file
Genes (8): CYP2A7, PPARG, MCM3AP, DIDO1, NDRG3, DAGLA, IMPDH1, PIAS4

Column: ADVS-7-1902880-s002.xls-All_marker_genes-Unnamed_162
Caption: Supplemental Table 1  Click here for additional data file
Genes (8): DLEC1, NFRKB, MRC2, DBI, ABCG2, CYP2C19, PLK4, IQGAP1

Column: ADVS-7-1902880-s002.xls-All_marker_genes-Unnamed_163
Caption: Supplemental Table 1  Click here for additional data file
Genes (7): CTNS, NME6, DAXX, DMWD, DERA, POP4, IQSEC2

Column: ADVS-7-1902880-s002.xls-All_marker_genes-Unnamed_164
Caption: Supplemental Table 1  Click here for additional data file
Genes (7): NPAT, DHX57, JMJD1C, PPID, DAZL, FABP4, DNAI2

Column: ADVS-7-1902880-s002.xls-All_marker_genes-Unnamed_165
Caption: Supplemental Table 1  Click here for additional data file
Genes (7): PPP1CA, FZD2, NR2C1, DLAT, DNAJB1, DCC, JMJD6

Column: ADVS-7-1902880-s002.xls-All_marker_genes-Unnamed_166
Caption: Supplemental Table 1  Click here for additional data file
Genes (8): NUP85, PSMA1, DNAJC24, KCNC3, DNAJC13, GSTT1, PDLIM4, DDX4

Column: ADVS-7-1902880-s002.xls-All_marker_genes-Unnamed_167
Caption: Supplemental Table 1  Click here for additional data file
Genes (7): DNASE1L3, PRX, PSMA3, KCNMB1, DPP8, NXF1, DEF8

Column: ADVS-7-1902880-s002.xls-All_marker_genes-Unnamed_168
Caption: Supplemental Table 1  Click here for additional data file
Genes (7): NUDT9, PSMB2, DUSP8, DNASE2B, DEPDC5, OBSCN, KDM6B

Column: ADVS-7-1902880-s002.xls-All_marker_genes-Unnamed_169
Caption: Supplemental Table 1  Click here for additional data file
Genes (8): PREP, PSMC4, DOT1L, OLAH, DKKL1, SLC30A5, DYNC1H1, WASHC4

Column: ADVS-7-1902880-s002.xls-All_marker_genes-Unnamed_170
Caption: Supplemental Table 1  Click here for additional data file
Genes (8): RAP1GAP, PPP4R3A, KLHL18, PSMD13, DLX4, PARP11, ECHS1, DYNLT1

Column: ADVS-7-1902880-s002.xls-All_marker_genes-Unnamed_171
Caption: Supplemental Table 1  Click here for additional data file
Genes (8): SLC26A6, KSR1, PSMD14, TBXA2R, E4F1, PCDHA10, EFR3A, DNASE1

Column: ADVS-7-1902880-s002.xls-All_marker_genes-Unnamed_172
Caption: Supplemental Table 1  Click here for additional data file
Genes (8): DNTT, SLC7A8, PCDHGA9, ELK1, PSMD4, TCTN2, LILRA1, EIF3A

Column: ADVS-7-1902880-s002.xls-All_marker_genes-Unnamed_173
Caption: Supplemental Table 1  Click here for additional data file
Genes (8): PDCD1, DPEP3, EIF3G, ELOVL1, DCSTAMP, PSMD7, TINAGL1, LILRA2

Column: ADVS-7-1902880-s002.xls-All_marker_genes-Unnamed_174
Caption: Supplemental Table 1  Click here for additional data file
Genes (8): DPP6, LILRA5, ELAC2, VASH1, PIGG, ZNF528, EMILIN1, PTP4A2

Column: ADVS-7-1902880-s002.xls-All_marker_genes-Unnamed_175
Caption: Supplemental Table 1  Click here for additional data file
Genes (7): LILRB1, ERP29, PTPN7, ELK4, DPYS, PLCG1, ZNF747

Column: ADVS-7-1902880-s002.xls-All_marker_genes-Unnamed_176
Caption: Supplemental Table 1  Click here for additional data file
Genes (5): PLCH2, PTPN9, EXOC1, ELP3, LILRB2

Column: ADVS-7-1902880-s002.xls-All_marker_genes-Unnamed_177
Caption: Supplemental Table 1  Click here for additional data file
Genes (6): PLCL1, EXOC5, PUF60, LILRB3, EMD, DSP
